Source: Rummagene, which extracts columns of genes from supplementary tables. Genes are given as human symbols even where the study used another organism, and not in the table's order.

Genes (10): ATP5F1D, IDH3A, MDH2, COX6C, CYCS, UQCR10, LDHB, ATP5PD, COX5B, SDHA
Column: mmc1.docx-0-Gene_name
Caption: Multimedia component 1

Paper: PMC8665264
